Paper: PMC12172209
Source: Rummagene, which extracts columns of genes from supplementary tables. Genes are given as human symbols even where the study used another organism, and not in the table's order.

Column: 13058_2025_2067_MOESM2_ESM.xlsx-Sheet1-Genes_upregulated_in_ly_N
Genes (45): CDKN1B PRXL2A NDRG4 RBM6 KCTD12 RAMP3 CGNL1 MMRN1 LIMD2 EPHB4 LRRC70 NR2F2 FAM174B C1orf115 GABARAPL1 MYZAP GNG11 RHOJ LYVE1 ZDHHC14 TMEM200B NXN INS-IGF2 TBX1 GRAP BMX ID1 IGF2 ATP5F1E ARL4A PIM3 NR2F1 PPFIBP1 SLC40A1 CDKN1C GIMAP8 HES1 CARD16 GMFG DTX4 PDK4 PDCL SHC2 LDB2 CXCL2

Column: 13058_2025_2067_MOESM2_ESM.xlsx-Sheet1-Genes_downregulated_in_ly_N
Genes (68): ITGBL1 FAT1 LDHA GFPT2 TRAM2 STEAP3 STC2 ADAMTSL1 LOXL2 SMOC1 MLPH EFEMP2 TPM2 CSF3 COL1A2 CXCL6 ANGPTL4 NIBAN1 MT1E NPR3 SLC2A1 ASPH TNFRSF10D SEMA3C TMEM158 KRT19 TPBG DKK1 QSOX1 S1PR3 VCAN PLOD1 UHRF1 FN1 LOXL4 AOX1 GREM1 MRC2 AXL PSD3 TGFBI IKBIP PLXNA1 SLC1A5 FBN2 CCBE1 ASIC1 SERPINE1 ADAM12 MYO1F LOX CCDC80 MYBL2 PAPPA CREB3L1 DCBLD2 HDDC2 IGFBP3 PLOD2 SERPINB2 EMP3 CCNB2 PLAT NRP1 GPX8 OSMR EGFR SLC38A5
